Source: Rummagene, which extracts columns of genes from supplementary tables. Genes are given as human symbols even where the study used another organism, and not in the table's order.

Genes (12): BIRC5, CCNE1, CDC6, CDT1, EID1, LIG4, MCM3, NPM1, PIN1, RAN, RCC1, UBE2C
Column: gkv084.nxml--Unnamed_5
Caption: When we first introduced Mre**1**  Differentially Expressed GenesGenesExo1RCC1LIG4UBE2CNTBPEID1CCNE1CDC6RANBIRC5CDT1PIN1MCM3NPM1

Paper: PMC4357702
